Paper: PMC5122402
Gene lists read by software from the paper's tables and supplementary files (Rummagene). Names were converted to human gene symbols, whatever the organism studied; row order is not kept.

Column: oncotarget-07-38440.nxml--Symbol
Caption: [8]. Notably, the two most frequently mutated (~20%) genes in HCC (i.e., TP53 and CTNNB**1**)  Prioritized personalized candidate mutation-driver genesHNF1AGNMTIDH1FAHSPTBN1
Genes (5): FAH GNMT HNF1A IDH1 SPTBN1
